Paper: PMC9010455
Source: Rummagene, which extracts columns of genes from supplementary tables. Genes are given as human symbols even where the study used another organism, and not in the table's order.

Column: 41389_2022_393_MOESM1_ESM.docx-0-Gene
Caption: era of BC. The genes associated with BC can be found on Supplementary Table **S1**  Supplementary Materials
Genes (18): APC ATM BARD1 BRCA1 BRCA2 BRIP1 CDH1 CDK12 CDKN2A CHEK2 MSH2 NBN NF1 PALB2 PTEN RAD51C RAD51D SMAD4

Column: 41389_2022_393_MOESM1_ESM.docx-1-Biomarkers
Caption: era of BC. The genes associated with BC can be found on Supplementary Table **S1**  Supplementary Materials
Genes (34): AHSG ANXA1 ANXA3 APOA1 APOA2 APOC1 APOC3 AZGP1 BCAS3 BRWD3 CD14 CYP21A2 DCD ECM1 EGFR GRHL3 HAMP HDAC5 HDAC7 HDAC9 IRX1 IRX4 IRX5 MAST4 OLFM4 ORM2 PMS2 PRDX2 PRG4 RACK1 RETN SERPINA1 SUMO1 TNF

Column: 41389_2022_393_MOESM1_ESM.docx-2-Biomarkers
Caption: era of BC. The genes associated with BC can be found on Supplementary Table **S1**  Supplementary Materials
Genes (12): ANXA2 AZGP1 CD44 CDH3 EDIL3 EGFR IL18 LTBP3 MFAP5 SERPINB1 SNED1 TOP1
